Paper: PMC10060341
Gene lists read by software from the paper's tables and supplementary files (Rummagene). Names were converted to human gene symbols, whatever the organism studied; row order is not kept.

Column: 43440_2023_Article_455.nxml--Polymorphism
Genes (5): COMT, OPRM1, CYP2B6, SLC6A4, ABCB1
